Paper: PMC9618568 (part 32 of 47)
Source: Rummagene, which extracts columns of genes from supplementary tables. Genes are given as human symbols even where the study used another organism, and not in the table's order.

Column: 41467_2022_34255_MOESM6_ESM.xlsx-DCT-Unnamed_0
Caption: the R package Harmony17 (Fig. 1a, b). Differentially expressed genes were identified (Supplementary Data 1–**3**)  Supplementary Data 3
Genes (1878): MLLT3, PGGHG, LITAF, WWTR1, KDM5D, MGMT, ADIRF, FAM184A, KRT19, SMARCA2, PPL, COL4A5, AFAP1, FHIP1A, CAPZA2, SLC8A1, PPTC7, FRAS1, AMY2B, VAPA, FAAH2, ATP2B4, DDX17, EXT1, PGM2L1, PUM3, CARMIL1, LUZP1, PPCDC, NEGR1, AKAP12, NPNT, P3H2, CEP128, SRC, MTX2, SUCLG1, PCDH15, EML6, LIPG, MPC1, USP9Y, ACTN4, RNF152, HDAC9, SHTN1, TCEA3, CRY1, UQCRH, WDPCP, TRPM3, CSNK1G1, SYTL4, NFIA, WDFY3, VPS37B, LRBA, OSMR, KCP, NTN1, TCF7L2, ZNF804B, SCN7A, SNX24, LGALS3, FZD4, SYT16, KHDRBS1, CATSPERB, ATP5MG, CYTIP, USP2, CDH3, LRRFIP1, MED14, LPAR1, SCFD2, CD9, KCNH7, DMD, TMEM72, PLPPR1, PLCB1, NFATC2, SLC12A1, MAST4, HIBADH, B3GLCT, DLG2, ATP5PF, FA2H, HNRNPA2B1, VTCN1, OSBP2, PRTFDC1, CHKA, ZNF493, ATP5MK, ITGAV, SNTB1, UNC13C, SUGCT, CTNNA1, COX5B, ALDOB, MECOM, LINGO2, RNF19A, AACS, BCR, ERBB4, COL4A1, TRAF3, ACSL4, DRC11, AFG1L, IL1RAPL1, PAH, NOVA1, CFAP47, CPEB3, ATL2, RBPMS, VDAC3, SNTB2, SCMH1, GALNT1, DOCK8, SETBP1, SIPA1L3, SLC22A3, CFAP251, CHD1, CBLB, ARHGAP10, CCDC30, RTN4, DPF3, FER, ASS1, RALGAPA2, NBEA, VMP1, MPHOSPH9, ABCB7, MTR, RAB10, UBE2D2, KCNC4, SAMD12, MMP7, SLC60A1, PPP1R9A, AMPH, ADD3, SDHB, ZNF486, COX5A, BZW2, NBEAL2, ANKRD17, GPD1L, TFPI, NPY1R, MCEE, NECTIN2, PPM1B, AMPD3, CA12, ERGIC1, PBX3, ZNF608, AP1S3, MYLIP, NFIC, AKAP7, EXD3, CDC14B, PLSCR1, MACF1, TJP2, KAZN, VAMP2, RAD21, PDE4D, DOCK4, NHSL1, SOCS2, ZNF160, CERS5, SMG6, TANC2, YAP1, MOB1B, CAMK2D, ACSL1, PTH1R, ANXA3, RMDN1, PUM1, TRIM38, RASSF8, MYO1B, SGMS1, FAM133B, EDIL3, FIGN, ESR1, LRCH1, TLE4, AK3, COL27A1, CNTN4, SKI, RNF213, UBE3C, SLC5A3, FBXL13, SLC26A7, PRCP, GNAQ, SRGAP1, GLRX, MRPL1, AASS, DECR1, SON, CTNNAL1, DOK5, S100A6, CLIC4, KCNJ1, LARGE2, TMEM123, FAM171A1, SLC25A16, TMEM38B, MAT2A, SAMD4A, QRSL1, FDX1, IQCH, SSH2, RAB27A, DIAPH3, RBBP8, EIF4E, ARFGEF1, FHIT, MACROD2, ATP6V0D2, PLXNB2, TPP2, SSBP2, UQCRC2, PPFIBP1, GOLGA8A, MAML3, SLC22A15, RASD1, TGFA, ZNF846, ATP6V0A4, DYNC2I1, ARSJ, ZBTB20, SLC19A3, ATOSA, ARHGAP6, KNDC1, ZNF19, IMMP2L, HPRT1, MYO9B, PRKAA2, ARFGAP3, ERC1, F11, ANO5, ABCB1, NAP1L4, IL1RAPL2, KIF16B, TSC22D4, ZNF207, RAB11FIP2, DENND2B, LYPLAL1, NRBF2, CD83, TSHZ2, NMNAT3, HLA-A, ICA1L, MBOAT1, VDR, PDK3, TNRC6A, PLEKHA1, NPM1, BCAS3, RUFY3, EPHA7, NFIB, EHF, TMTC2, DCLK2, ATP1B1, SERP1, MCTP2, TOX3, KCNJ3, HS6ST1, PLCL1, TSPAN1, ME3, MID1, MARK1, ZNRF3, GLCE, TRPS1, ARID5B, KPNA1, HECTD1, MREG, HSPA4L, VPS50, ACAT1, BRD4, ZFHX3, SLC7A1, ITPR2, CCDC57, MAP3K1, OPHN1, MAPDA, CALB1, ITSN2, CSTPP1, COX10, PTPN12, DNM3, NDUFB5, NCOA7, NFATC2IP, FILIP1L, NLGN1, EBNA1BP2, BDKRB2, PRAG1, TRMT11, ATP5F1E, PTPN13, SLC6A16, DMGDH, XPA, CMC2, TACSTD2, PLEKHD1, NR1H4, TCF4, BCL2, SEMA6D, PIGC, LEPR, HADHA, FRMD3, FBXL7, CABLES1, SLC41A2, PIP5K1B, NELL1, MAP4K4, FAM20A, PRR13, ARAP2, PKD2, SPATA6L, TUSC3, NT5DC1, IL3RA, CRIM1, SUB1, TBC1D19, RDX, ANGPT1, COL4A3, PTP4A2, IL4R, LAMC1, PTAR1, ZC3H12B, ICA1, CECR2, ZNF254, LAMC2, CMC1, GPR132, IL13RA1, IDH1, NDUFB1, TANK, ESRRB, SLC12A2, PLPP1, TBC1D4, CHD2, WWC2, LDLRAD4, NDUFV3, STXBP5, ABI3BP, AUH, TSC22D2, ANKRD6, ITM2B, REXO2, KREMEN1, SYTL2, CLK4, HSPG2, PLEKHG1, KLHL24, ITPKB, ZBTB46, CDH6, BMPR1A, SH3PXD2A, VPS13C, MST1, RHCG, PCNX2, BMERB1, PARP14, AKIRIN2, CEMIP2, ROBO2, SGPP2, RAPGEF5, MRRF, TPM1, FXR1, HADH, MAGED1, NOS1, RASAL2, ZNF780B, TSC22D1, PRKAR1B, ZSWIM6, RPS4Y1, LPIN2, LIMA1, BARX2, PCBP2, CA10, RGL3, NQO2, CDR2, WARS2, TFRC, EXPH5, TNS1, LPXN, ESRRG, TMEM51, BCL2L1, IQSEC1, PTPN4, UST, NDUFA12, DOT1L, THSD4, RELB, TBC1D22A, PLCE1, PTGFR, PDE7A, DDX5, SLC16A7, EVA1C, HNRNPH3, MFF, SOAT1, PANK1, HADHB, TOM1L2, SLCO2A1, DENND2A, EEPD1, MAP3K5, CDHR3, PLOD2, MYOF, GTF2F2, SGIP1, RHEX, EGF, SNX27, APP, SLC9C1, SOX9, IFRD1, TMEM213, USP32, COPG2, SLC2A13, TNC, DNAJC15, RPS6KA6, MOB3B, NPHP1, B3GNT2, SLC14A2, UBE2H, TXNIP, CTTN, MMS22L, ASAP1, SNAPC1, F11R, LRP6, BAIAP2L1, PON2, STS, GRAMD1C, STRN, KANK1, HSDL2, MIDN, TRPM7, PLA2G12A, MED13L, TBC1D8, MAPK4, CISD1, SEPTIN9, ARHGEF3, LAMA1, ELF3, TSNAX, DNAH7, CACNA1E, ARHGAP26, UHRF2, TOP6BL, BICD1, S100A2, MBP, TNFRSF10B, ATP8A1, NUMB, VEGFA, TACC2, TBL1X, KCNK1, PKP4, RBMS2, PHACTR2, MDH1, TEAD1, TMEM63A, TXNL4A, PGM1, NME7, MAGI3, GPC5, ABHD2, COL18A1, MRPL33, INSR, KMT2A, ARHGAP32, GPRIN3, RAI14, STAT3, DUSP16, MOK, STON2, HS6ST2, RAP1B, ECI2, ANK3, SLC4A7, KLHL13, FREM2, SNAP25, PDXDC1, SLC3A1, ATP11C, MITF, ANKRD33B, DNER, FNDC3A, NFYC, KRABD2, GIPC2, NR3C1, RBMS3, ABTB2, LAPTM4A, IFT140, PTPRG, TESC, MDFIC, RALGPS2, CDKL2, PER1, CLN8, NCALD, KNG1, ABCA10, FARP2, C1GALT1, FREM1, DVL3, CDH1, PYGB, HMGCR, ZEB2, PLS1, PALM2AKAP2, DCAF8, PRKCA, METAP1, RIN2, TBC1D16, SPATA17, KIAA1958, PTPRD, PCSK5, PHACTR4, MEF2A, FRMD4A, KSR2, NUDT4, FYB2, ARFGEF2, BICDL1, GPC4, WNT2B, TAFA1, PDE3A, ZFYVE9, ISYNA1, CACNA2D1, COL12A1, IQCK, STIM1, MBD2, PPP1R1C, SRSF3, RSRP1, SRD5A1, SH3BGRL, ADAM9, HNRNPDL, CNOT6L, FBXO21, SGMS2, KIF26B, STK32A, TMBIM6, IGSF3, PDE3B, RPS27, STAM2, DSTN, CHSY1, IVNS1ABP, ZNF277, PHF20, STK33, ANKRD26, PARP4, SPOCK1, SBNO2, LNX1, ROR1, USP54, KLHL28, DEPDC1B, ARHGAP29, MYO1C, LHFPL6, ITGB6, ATP9B, FGF9, SYN2, HDAC8, ODF2L, ABTB3, DENND5B, ANAPC16, STUM, SCPEP1, B4GALT5, IQGAP1, HIVEP2, SAT1, CYYR1, RPS6KA2, AGO2, CEP152, MTHFD1L, GPC6, GRIP1, SRGAP3, DSCAML1, PALS1, TMTC1, MAL, PGM5, ADAM10, GLDC, SFXN1, MCU, GCC2, SORL1, CMSS1, PINX1, IDH3A, GCNT2, LMF1, RNPC3, SCP2, SPTLC3, COL6A1, RIMKLB, SORBS2, STIM2, FOXN3, SH2D4A, WEE1, OSBPL1A, PAPPA, RNF43, ANKRD9, MED12L, KLC1, MYH14, ZC3H8, LMO4, EHHADH, NRXN3, CCNB1IP1, FMO4, UBQLN1, WDR35, LYN, NRK, FXYD2, PACRG, KCNH1, ANKMY1, JAZF1, GSDME, ADAMTS16, DNAH6, TPM4, NEDD4L, ATF3, RNF150, B4GALNT3, RAP1A, AMOTL1, MAP4K3, GNAS, ZNF655, SPAG16, PIAS2, COP1, HIPK2, FAT1, ROBO1, FARS2, CTNND1, HSPD1, CSNK2A1, EPS8L2, MYO5A, EPB41L3, TMPRSS4, SLC25A36, LIFR, CHCHD10, FZD6, ITGB8, GOT1, HSBP1L1, ARHGEF10L, RFX7, ATP8B1, SLC35B4, SLC44A1, SEMA6A, RAB11FIP1, MYL6, SLC25A12, UPP1, IQCJ-SCHIP1, TOX, SEPTIN6, CKMT2, ARHGEF10, IQUB, PLXNB1, GLS, COX6C, PLEKHH2, TMEM108, PID1, KANSL1L, SOD2, ZFAND3, RHOBTB3, WDR44, BRINP3, ICE2, SPTBN1, LSAMP, CLK1, FNDC3B, REST, HOXD3, VCL, DLGAP1, SLC20A2, MAPK10, CREB5, UXS1, PALLD, CYTH2, ROCK2, ZFPM2, GALNT7, SPATA13, PAX2, DIP2B, CAMK2N1, GALNT11, WLS, KAT2B, MAP2, NEDD9, STK3, TOP1, WDR72, SLC25A30, ETS2, LARP4, SEPTIN10, HEXA, EPHB1, RIMBP2, SORCS1, SGK3, MB21D2, NNMT, RAPH1, PTPRF, STAT1, RASGRP3, MT-ND5, EPB41L1, PRDM10, PREPL, TMEM178A, VAV2, CFAP44, WWC1, LHX1, EPHX2, FAXDC2, ZRANB2, KIZ, EHD4, MTAP, ELOVL7, UTY, FYB1, APBB2, CLMN, HIBCH, CTNNA3, LPCAT2, FAM149A, FANK1, CYRIB, B4GALT1, CLCN5, MET, COL4A2, MBNL2, MYRFL, LDHB, ACAD10, CELF2, MAP3K14, GAD1, SLC24A3, PLCG2, HPN, MBNL1, IL36R, CALM2, CHP1, TCF25, TSPAN7, TENT4B, SLC47A1, ERO1A, GPAT3, TNFRSF19, DCDC2, OSBPL3, CCDC40, GEM, RASAL1, PPARGC1A, ARHGAP18, CLCNKA, ST14, DEFB1, AGL, ETNK1, DOCK9, THRB, TRIM50, GRB14, PLEKHA2, ATP1B3, TMEM101, CLDN7, PDE8A, USP53, PXK, PDE5A, CPEB2, LRRIQ1, FKBP5, TMSB4X, NRG3, ABCC3, SLC9A2, CRYL1, TMEM59, ATP9A, DIO2, JAK1, ERI1, AHCYL1, IRS2, PDLIM1, AHR, RGS7, ZBTB8A, BTBD7, PROM1, SOX4, ANKRD11, KL, PDZRN3, CARNMT1, ATP6V1H, RANBP17, TNFAIP8, ARMC9, GPR155, CNNM2, CTSD, ALCAM, HP1BP3, EPB41L4A, ABCA5, ACTG1, PTPN14, SKAP2, AOPEP, ATP6V0C, SLC43A1, SNX10, POFUT3, FBXW8, SLC25A13, ATP11A, CNTN3, C12orf75, PPARG, SLC25A29, MRPS5, SLC17A1, ATRN, MROH7, CALCRL, MINK1, DOCK7, LPGAT1, SMARCA1, CLASP1, TMC4, PARD6B, TIMP3, UGCG, FGF13, CPLANE1, BBOX1, MAL2, EYA1, ZC3HAV1, POGLUT3, RAD9A, CCDC7, COL28A1, ENO1, CRACDL, BHLHE40, LTBP2, SMYD2, PLCL2, DENND3, FAM110B, NR4A1, DNAJC11, NEXN, RNF144B, AP5M1, LPL, MAP4K5, SETX, UGGT2, AGAP1, HDAC4, BACH1, ARHGEF16, PDLIM5, ZBTB38, SPIRE1, GNGT1, RCAN2, SUSD1, MINDY2, VDAC2, DDR1, ELK4, DNASE1, SLCO4C1, ATP2A2, CD55, MPPED2, FTCDNL1, SHISA5, EFCAB6, TBL1Y, ARL15, SLC25A33, SMARCA4, CCN2, CDKL1, SLC19A2, GMDS, LIN52, ULK4, ACP3, RPS6KA5, HSD11B2, ITSN1, DNAJC25, RSRC1, INTS12, MYH10, GATAD2A, MYO9A, GABARAPL1, THBS1, EFHD1, COL14A1, NDUFS1, CDK12, DNAH5, NRG2, DCUN1D1, ITGA2, STAT6, GALNT17, UBA1, ITGB1, SLIT2, CACHD1, ADCY9, RSBN1, CFAP221, ITPR1, HLCS, IFITM10, LYPD6, NT5DC3, SLC4A4, SNED1, CADM1, CIRBP, NRG1, STK32B, PLPP3, PLD1, KLHL3, ZNF385D, SRRM4, LETMD1, TGFBR1, ACOT9, BNC2, LLGL2, ATP5F1C, PIGR, TNFRSF12A, SLCO3A1, NPEPPS, ANXA1, AAGAB, SMTNL2, SLC60A2, MYOM1, TUT4, EIF3K, MALT1, EFHC1, TTLL5, RHOA, CBX3, EGLN1, PTPRJ, DPYD, SLC2A12, PPARA, ACSM2B, PRICKLE1, SLC16A10, COL4A6, RASEF, MPZL3, JPT2, PPM1L, CFI, SFI1, YBX3, SPPL2A, SYTL3, RNF24, GFPT1, CDC42BPA, EGR1, RUNX1, GABRA2, AKAP9, ANXA4, TBL1XR1, CAB39, ARHGEF18, CYFIP1, ZNF148, SNX29, ZNF83, MRTFA, MSL2, PLCH1, CDK8, USP43, QTMAN, N4BP2L2, PWWP2A, ZBTB7A, SHB, PDZD2, HOOK1, PRDX6, PFKP, CPEB4, WNK4, SVOPL, TACC1, CLDN4, TC2N, MALRD1, NEK11, DNAI4, RSU1, ADAMTSL3, SPAG17, IQCN, XKR4, XPO1, MAML2, ITGB3, SEMA4B, IL7, PRKCI, DAPK1, UBR3, GRM8, MRPS6, CRADD, ERC2, TPST2, COX20, PAM, KLF6, CXADR, FASTKD1, SLC12A3, AKAP13, BIRC3, PPP1R13B, KLHL29, TENT2, TCF12, PALM, GCGR, GTF2IRD1, ACER3, ANXA11, HKDC1, TMEM178B, GDA, PHIP, KIF13B, EED, KIF12, MAPKBP1, MEF2C, SHC3, MAST2, SLC16A9, FANCC, FTL, ETFDH, TGFBR2, MYO1D, PARVA, GPATCH2, ZDHHC14, STX18, TMEM161B, GPR157, DUSP9, HOXB3, CD24, HSP90AA1, PCMTD2, PNISR, ABCA9, GGA2, RUSC2, HSPA12A, TRIB1, HLTF, RP1, CTTNBP2, MTO1, ZFP36L1, NIPAL1, SKIL, ACTN1, COX6B1, DISP1, HOXD8, CMTM7, CCDC66, KCNT2, ATP1A1, REPS2, AGBL4, KIAA1671, RAVER2, KRT7, GDF15, NT5C2, PAPLN, NF1, SWAP70, NFKBIZ, CYFIP2, MAP3K15, AHNAK, PDGFC, PIK3R1, RANBP3L, SMAD2, SLC15A1, UNC5C, MACC1, SRSF5, MAP2K6, XYLB, PTPRM, HOXD10, ZHX2, SUSD4, SPTLC2, PXDNL, GAREM1, SGPP1, CLASP2, DIP2C, DOCK5, ACACB, PRELID2, CAMSAP1, ANTXR1, RARB, MIPOL1, NLN, ARRDC3, PTPRK, COX7B, SLC5A12, ADAMTS17, MYH9, AP3B1, FHL2, TMEM52B, DNM2, PSMG4, PROSER2, DENND4C, TTC28, PAPPA2, PLIN5, PGAP1, CHL1, EMX2, SAFB2, HIVEP3, WFDC2, TRHDE, STAG1, SPART, CADPS2, TGIF2, SMURF1, KLHL2, PRDM16, CD44, CARS1, SRRM2, GLIS3, NAMPT, USP31, ASTN2, SLC7A6, PDE1A, MAMLD1, DIAPH1, SGSM1, CLIP1, SECISBP2L, EPB41L4B, EEF1A1, CUEDC1, MTARC2, EPS15L1, SERPING1, FLNB, IFNAR2, SIRT5, PRLR, WNK1, SLC66A2, CTBP2, SULT1C2, ACADM, PTPN1, ST6GAL1, ELL2, LAMB1, BECN1, LYPD6B, RRAS2, DLG1, CUBN, ATXN10, CPM, CDC42BPB, DEPTOR, SEC24D, SPATS2, RB1, ATP5F1A, EIF2AK3, SINHCAF, FRY, RASA2, MFSD6, SLC36A4, NIBAN2, BIN3, MEGF9, MVP, LRRC1, TMEM91, ABLIM1, CNKSR3, DAP, LIPH, PTCHD4, ORC4, ST7, ACTR3, GOLM1, PTPN21, ACOT11, ESYT2, LRMDA, NRIP1, RFX2, FAM20C, KATNAL1, SRSF10, IFT43, CMTM4, ADGRL2, OCIAD1, MOB4, NPAS2, MGLL, TMPRSS2, GPRC5A, AK4, NDUFS4, LRRK2, MSI2, PIK3C2G, RCAN1, ITGA9, URGCP, GCFC2, AMD1, IPCEF1, TENM1, DDAH1, PCGF5, RBBP6, ZNRF1, PIP4K2A, CD2AP, CRYBG1, PDE4DIP, CACNB4, DIAPH2, INPP5J, CLIP2, MAN1C1, ASPH, UGT2B7, ARHGEF12, TRPM6, ADCY6, HNF1B, ENTREP2, PTMA, HS3ST1, COL25A1, RBM5, ZNF100, NFX1, SDK1, WDFY2, TOMM70, ARHGEF38, PRKG1, BMPR2, PUDP, SPIDR, GPHN, ALDH1A2, MYO3B, ANKRD13A, NLK, HUNK, OSBPL10, SLC45A4, CALCR, COMMD10, SPATA6, CALD1, TENM3, SH3GL2, FOCAD, NUCLEOLIN, DUSP6, AK2, CAT, GOLM2, TCAIM, OGDH, MCCC1, UBA5, ELF1, EPB41L2, OXCT1, TENT5A, EIF4G3, CMYA5, RNF145, ASAP3, PDE9A, HOXD9, JARID2, EHBP1, ANXA2, HYDIN, SF3B1, HRH1, EMP1, MSN, DST, PFKFB2, LRRC28, GPD2, RCHY1, LRATD2, CDK14, ANK2, CTDSPL, KCNIP4, MME, FMN1, SCN3A, PISD, NDUFB2, TSHZ1, CMIP, CCDC178, CHODL, PDE7B, RAP2C, ATF6, SDC2, EMX1, RPS6KA3, CASK, VCAN, NXN, CEP112, PTPN9, IFT80, AUTS2, LDB2, PTBP3, TNIK, PDGFD, EZR, USP25, C1RL, LURAP1L, ATP5PO, MLXIP, EPS8, EFR3A, LPP, METAP2, NCKAP5, GALNT18, FAM135A, HPS3, MUC1, PDE1C, KLF5, SPINT2, DOP1B, EBF1, IDH2, FOXO1, KDM6A, EYA3, CPNE3, ABCA6, SMC5, TAF4B, C3orf52, SLC13A1, SCIN, SESTD1, ANO10, KLF7, TUFT1, ZBTB10, KMT2C, SLC27A2, ACSM2A, TEX2, MICU1, ETV6, PPM1K, MAP2K3, EPN2, ACTB, LUC7L, CSGALNACT1, SMAD3, ADGRG6, GOLGA8B, DCDC1, EPN1, TSC1, SLC16A4, MYO10, ZNF43, LIMS1, LRP2, FOXP2, PAX8, ATXN1, PCDH7, SALL3, CLU, SLC13A3, PLA2R1, NAALADL2, MAP3K13, MFHAS1, GLYAT, DBT, ZNF697, AFMID, RNF217, CTTNBP2NL, PTAFR, ZEB1, GHR, PROX1, RPS29, EPAS1, NRP1, TMEM245, RBMX, ATP13A3, TBX2, MAP4, PPP4R1, SEMA3B, HELZ, MEIS2, KITLG, RASSF6, PDCD4, EHMT1, PHF14, PKHD1, RBM12B, CHRM3, PFKFB3, CCNYL1, SASH1, THADA, NOS1AP, ABCC4, CFAP43, CAP2, CGNL1, ANKRD44, HNF4G, TRIM56, SGK2, TES, CAST, SGCD, SIPA1L2, HDAC7, RBMS1, ZNF609, TMEM43, AKAP6, MTSS1, EML4, MYO5B, GPCPD1, TMCO4, SLC49A4, SLC2A9, AIF1L, TNPO1, ABCC1, SLC38A1, WIPF1, MAGI2, OXNAD1, JUND, ZNF518A, UTRN, GAS6, CIT, SRGAP2B, CASR, CAMK1D, ABO, SCML1, ANKS1B, RHOB, VWA8, PRRC2B, PPP2R2B, GRAMD1B, PACS1, ALPK3, AFF1, CORO1C, SPTBN2, FGD6, SYNE1, EGFR, SLC18B1, CEBPZ, GIPC1, ACAD11, LMNA, DNAAF9, TCF24, ADAMTS3, TLK1, KLF3, KCNN3, AEBP2, UBAP1, CDC42SE2, DACH1, CCNL2, RASGEF1B, CERS6, L3MBTL4, CCDC14, RRAGD, RHPN2, BMPR1B, GPM6B, RELL1, JMJD1C, SORBS1, RPH3AL, DGKH, FAM117B, NFAT5, TPST1, KCTD8, RBM25, SH3BP4, COL4A4, PARP8, RAI1, SEPTIN11, PLEC, ZNF124, BABAM2, SSR3, TRMT13, PRKCH, ZNF385B, TMEM116, TASP1, EFEMP1, PLEKHA7, FOSL2, CLCNKB, CACNA2D3, GMPR, MAD1L1, SRSF7, NUCB2, EXOSC7, CCDC144A, TNFRSF11B, SLC25A27, ITGB5, MYO1E, FYN, VAV3, SLC7A8, SH2D3A, PAPSS2, FSTL4, STAC, RCL1, UACA, CCDC148, STOX2, ACADL, RAB40C, STK24, PER2, NPC1, CHCHD3, XRCC5, SMARCC1, CPT1A, USP24, IKZF2, MTURN, SLC43A2, FGFR1, STK38, MTIF2, TFAP2A, SRSF2, TGFBR3, EYA2, PTH2R, PTGER3, CREM, CLEC16A, FMNL2, APLP2, NNT, ADGRF1, CDK6, SPATS2L, DNAAF4, SHROOM3, TATDN3, UBA6, GNB1, CAMTA1, EPM2A, SLC22A23, GNAI1, PHF21B, PDE10A, PRSS23, PPP1CB, SLC16A5, FHOD3, SETDB2, ITGA3, ADGRL3, GRIA3, RASSF7, TFDP2, ACOXL, ADAMTS1, ACVR1, KIAA0825, ITPR3, PPP1R13L, FUT8, ID2, PHACTR1, KATNIP, GLCCI1, ST13, KALRN, SLC35D1, LIPA, CBR4, OXR1, PSD3, TCF7L1, NDUFA8, FBXL2, PRKX, TPD52, NPR3, PMEPA1, BACE2, MAN1A1, BTBD9, SMYD3, NALF1, SH3RF1, MTHFD2L, CPXM2, ARHGAP42, KIRREL1, NEXMIF, RGN, ZFY, POU2F1, TPK1, SCN2A, NCEH1

Column: 41467_2022_34255_MOESM6_ESM.xlsx-CNT_PC-Unnamed_0
Caption: the R package Harmony17 (Fig. 1a, b). Differentially expressed genes were identified (Supplementary Data 1–**3**)  Supplementary Data 3
Genes (1684): DDX5, NUCB2, TLE2, EEIG1, NEDD4L, ARHGEF12, PDE1C, EMX1, ACVR1, MYO10, DNASE1, ATP6V0A4, FGF14, PIGR, RGN, LHX1, ERGIC1, SEPTIN9, PIK3C2G, DDX39B, RCAN2, BRINP3, EHBP1, PLEKHA1, TMEM178B, COBLL1, SLC25A25, SRSF2, LAMC1, IGSF11, ABCC3, FRMD4A, GPRIN3, COL1A1, MAGED1, SLC38A2, RTN4, RAB31, C1orf21, NEBL, EFNA5, GPR137B, KLF12, ACTN1, PRSS23, TNFRSF10B, RMDN1, PACRG, MYEF2, SORL1, CPM, SLC22A15, MRPS25, FHIT, B4GALT5, RAPH1, SYNJ1, USP6NL, MACC1, GOT1, C3, CDC42BPB, RPS6KA2, RHPN2, COL6A1, CAMK1D, OSBPL3, DNAJB6, HMGCR, DRC11, TTC7A, CHD3, OSMR, PDE8A, PAQR7, DENND1A, KDM7A, PIK3R1, LDLR, PALM, BAIAP2, HOGA1, PDE4D, SFXN1, TMPRSS4, RETREG1, USP54, CUBN, PCSK5, CASK, PLAGL1, FNDC3B, PPP4R3A, GCNT4, RFX3, PPP1R16B, PTPRM, SDK1, EPB41L2, ANKRD36, EHD4, ST13, SLC35D4, S100A10, CLIC4, PTTG1IP, SPATS2L, FER, ALG13, SMARCA2, XYLB, KCNJ1, RASSF4, RIPOR1, ERO1B, TLK1, CLDN4, NMD3, FKBP5, SRRM2, CRYL1, UXS1, GPR155, HDAC9, TGFBR2, CDH9, MCU, CACNA2D3, KALRN, RNF145, ESRRB, STIM2, MALT1, MCTP1, INTS6, NR1H4, SOX5, MAP3K20, GRM8, NHS, KCTD20, RREB1, PMEPA1, SDC2, GMDS, POU3F3, AK3, LPGAT1, MIDN, SLC16A3, CCDC57, RPL3, SYNE2, FYB2, VAV2, NOS1AP, ROBO2, CACNA1D, NIBAN2, TRIO, ZPLD1, WEE1, ACOXL, KLF7, ATP2B1, KANK1, EVA1A, STOX2, SNED1, ASIC2, MDFIC, PLOD2, PITPNC1, CD55, NFKBIZ, ANXA2, SUCLG1, CHL1, EPC1, AGXT2, NCOA6, NTN1, ALDH1A2, DACH1, TPM1, PPP4R1, SLC15A1, LCN2, VEGFA, GAB1, RBM14, GGA2, DUSP1, BAIAP2L1, EPB41L5, GAREM1, C6orf132, SH3BGRL, BACH1, CLIP1, PTPN1, TMEM72, ESRRG, DGKI, SLC17A1, ATRN, RBM47, FBN1, PDLIM1, ANTXR1, HS6ST3, F11R, LAMC2, TNS1, TENT5A, SLC2A1, SLC38A9, CYP7B1, MINK1, SPINT1, FAT4, LSAMP, RPS29, ADIPOR2, TCF25, ZNF83, TBL1X, KCNJ3, CADM1, SH2D4A, APBB2, DLG2, ACAT1, NLGN4Y, RASGRF2, SLC35B4, PCNX4, KSR2, MIF, SCP2, CLCNKB, ABCC2, GPD2, AKAP13, HSPD1, ATXN1, ETV6, CNN3, CEP112, FMO4, ZNF98, MVP, ETFDH, FGD6, KNG1, HSPA8, ZC3HAV1, VOPP1, GHR, DPY19L2, IGF2BP2, PTPRK, TOX3, HKDC1, MMP7, EBF1, STAC, SAFB2, CAMK2D, PARP8, RPL13A, DMGDH, TOM1L2, CORO1C, KCNIP4, TMEM213, TBC1D1, GPR132, SYNJ2, PANK1, MAP4K3, CACNA2D1, EMP1, MST1, DTNA, NSD1, ANXA6, PROM1, COLEC10, RHCG, ID2, LNX1, EFEMP1, NFAT5, POU5F1, FIGN, MAP3K5, ABCC4, NCKAP5, PTPN12, CECR2, MAP2K6, MRPS6, ACADM, OSBPL10, SLC25A30, CLNK, IER3, PPARG, CHST9, HSPG2, CPEB4, WSB1, CRADD, RNF217, AQP2, PRICKLE2, AMOTL1, POF1B, SMAD2, ALDH4A1, THSD7A, PLEKHA8, BICDL2, PTPRD, N4BP2L2, KRABD2, TNFRSF10D, PLCH1, EGFR, WDSUB1, TAPBP, MYO1D, ZNF292, CLYBL, AGRN, RNF152, TBCA, LIPG, MYO1E, IFT80, OPHN1, MTAP, DEPDC1B, TRAK1, HPD, COL27A1, ABCA5, CSNK2A1, INPP5J, SLC1A1, HNRNPDL, KLK1, BBOX1, BRD4, MAGI2, ASPA, RNF43, RHOB, CFAP47, CMBL, RHBG, NPC1, STAT3, UTRN, ANKS1B, MEGF9, SIK2, FAM171A1, GPR157, GULP1, LIN52, CLDN7, SGK2, GDF15, SEMA3B, KIF16B, SNX9, SEPTIN10, DLGAP1, PLPPR1, KRT18, TEX2, ADAMTS1, APP, JAZF1, SPAG1, HNF1B, USP25, NXN, SLC28A1, KL, NPAS2, NOS1, RAB11FIP3, DIP2C, TPD52, HRH1, CXCL2, ARHGAP26, CNNM2, BHMT, PSG9, SLC16A12, MSI2, RAP1B, ENTPD5, BKGD, SPP1, RASEF, CSGALNACT1, MPPED2, CERS6, PSG4, SLC4A7, IMMP2L, LRRFIP1, SLFN5, ADCY5, GCFC2, IMMT, ARFGAP3, UNC5C, CREB5, ATF6, ORC4, FAM184A, ERMP1, SERPING1, ARFGEF3, CFI, FAM53B, AHCYL2, METAP2, BCAR3, LRP6, ZNF493, PAX8, MTDH, CAP2, BCL6, USP2, SUGCT, SFXN5, CHD2, GALNT2, TNC, BMPR2, EHHADH, FHOD3, MYH9, PRKG1, NR4A1, CMSS1, SASH1, USP12, SLC2A9, EVA1C, LCN12, ZNF208, WDR72, HIP1R, NR3C1, TENM3, MAPDA, HLA-A, LRCH1, PER1, SYNE1, EPHX2, ITGA2, PLPP4, SGIP1, REL, GPCPD1, ASPH, CRIP1, ASCC3, AMD1, GIPC2, IQANK1, PBX1, ZNF608, FAM20C, PARP14, RAVER2, ITGB4, ATP11A, ATP6V1H, KATNIP, DECR1, MPC1, RAPGEF3, GNB1, ARHGAP42, GLRX, RGL1, HS6ST1, CDC42SE2, MYOF, FLNB, KAT2B, TMC4, CLU, TRAF3, PTK2, SGK1, ABR, TLE1, EGF, HS3ST1, CLDN10, WNK1, PSAP, RBFOX1, ESYT2, DCUN1D1, CPT1A, LDHA, MLXIPL, PIBF1, NFX1, PDE9A, EMX2, GALNT7, ARRB1, FRAS1, SKAP2, ACO2, FSTL1, MAML2, NDUFS1, MALRD1, ADAMTS17, SCIN, SGPP1, ANK3, PTP4A2, FBP1, KRT7, NNMT, UGCG, HOXD3, HYDIN, NAP1L4, FYB1, CTNND1, CEP128, PACS1, PDZK1, ITPKB, GLCE, SPRED2, STOX1, UQCRC2, KMT2A, ITGB8, LARGE1, GPR173, RFX2, BANP, SLC12A6, MRPL33, OXR1, PALM2AKAP2, TINAG, COX10, LTF, KLF6, STXBP4, PUDP, DEPTOR, RAD51B, ZNF827, SNTG1, TNIK, CCDC198, DPYD, BCL9, MAP4K4, B4GALNT3, MAP3K13, ADAM22, OBSL1, UBE2D2, PCDH7, SULT1C2, PAPPA, CES2, RB1, PTGR1, TFCP2L1, NISCH, HSP90AA1, LPP, DNAJC15, LAMP1, FRY, CISD1, KCNH7, TOX, GCC2, MFSD12, IQSEC1, RGS7, CMC2, MRPS31, PEPD, PRRC2C, BZW2, ACSL1, GOLM2, ST6GALNAC3, MOB3B, MBD2, SBNO2, PDE7B, AGL, EIF3K, ZNF385B, GABARAPL1, RPS6KA6, MAD1L1, DMD, RPL23, C12orf75, CCDC178, TBC1D4, SHTN1, ME3, HADHA, HGSNAT, HIVEP1, CCDC14, RPL9, KIF12, SLC5A3, PRKAA2, RASAL1, GLYAT, ADD3, DCPS, PAQR5, DENND3, RBM25, SCN2A, RAB3IP, SYT17, KCTD12, GRB14, GNG7, SLCO4A1, EPB41L3, ITPR2, ABTB3, LRRIQ1, SIPA1L2, UNC13C, UTY, MID1, TMSB4X, ACSM2A, NFE2L2, HSPA4L, TNFSF10, UBR3, FERMT2, RALYL, RNF213, FREM1, ACSL4, NPR3, SOX13, PRKAR1A, PER2, CDKL5, ADIRF, CDK6, COL4A6, TCHP, DOP1B, GCNT2, CD24, HES1, EPS15L1, NECTIN2, IMPA2, PAPPA2, ZHX3, ALDH3A2, GATA2, FUT8, ANKRD13A, CTTN, SH3BP2, ADAM9, IPCEF1, SWAP70, DENND2B, STAT6, PLG, PTGER3, ANKRD26, NEK11, SLPI, PARP4, ATF7IP2, ROR2, PLCG2, GAPDH, SLC25A16, PAK3, SALL3, DST, MPZL3, CPEB3, SPATA17, MSRA, ATP1B3, TANK, SNX29, XYLT1, SGMS1, PRDM16, CPXM2, KANSL1L, CDKL1, TUSC3, ALPK1, CATSPERB, DOC2B, ZNF217, S100A6, EPN2, SAT1, PRKCI, VAMP2, TACC1, ANKRD36C, SMAD3, RHOBTB3, PCCA, ABHD2, KLHL13, ZNF10, GRIP1, IQCJ-SCHIP1, ZRANB2, DYNC2LI1, ARL15, CS, HDAC8, CLCNKA, CPNE8, NOX4, ARAP2, ACER3, SLC12A3, ZC3H14, RBPMS, MSR1, ZFC3H1, NR3C2, ZEB1, CEP170, SPIRE2, AHI1, DICER1, UACA, SQSTM1, PHTF2, PCGF5, COX5A, HES4, EEF2K, LRATD1, BTBD9, PAM, MGME1, KCNK5, SUPT3H, CDCP1, FSTL4, ATP5F1C, PGCKA1, MSMO1, ADAMTS16, ITPR3, CA10, RANBP17, ALDH1L1, GNA13, MTMR10, ARHGEF10, RALBP1, IER2, AFM, PHACTR2, NINL, DOCK5, KREMEN1, EYA3, UVRAG, CCND2, MTHFD2L, AGPAT4, PSD3, SLIT2, DENND4A, ELF3, STAC2, DYNC2I1, TOM1L1, BMPR1B, XPA, ARHGEF3, HNRNPLL, TMEM52B, CFAP221, MT-CO1, RALGDS, ZNRF3, FANK1, ARHGEF10L, MYL6, TCF4, MREG, ODF2L, CNOT6L, MME, PLEKHG1, SESTD1, KLHDC7B, RP1, TSPAN5, ANKRD44, ICA1L, CACNA1E, LPIN1, UBA5, PPM1L, CELF2, C5AR1, MAPK10, UQCRH, SLC43A2, HIBADH, PLEKHH2, PELI1, ARRDC3, UGT2B7, PCMTD2, OXSR1, GALNT14, CYSTM1, PON2, KLHL3, PPP2R2D, MTURN, SQLE, MAL, SPINT2, LMNA, ARHGAP28, RNF24, STAT1, MYO5B, NRCAM, AHR, RASSF7, UBA6, RASA2, VDR, CIRBP, NFYC, KCNQ1, GLIS3, RBBP8, RPS11, MTR, CFTR, NEXMIF, SCO2, MCTP2, CMC1, INPP4B, CEP44, ITGB6, DPYS, SLC26A7, MYO1C, RRBP1, EPB41L1, CMIP, LRP2, GRAMD1B, PIGQ, ZEB2, CTTNBP2NL, PTPRE, RNF212B, AKAP6, RNPC3, CAPN8, SLC25A42, SETBP1, SMC5, SLC20A1, PLSCR1, ZBTB38, CA12, SLC14A2, RDH10, DNAH5, NCALD, MINDY2, FAT1, LYPD6B, TAFA1, SPIDR, SIMC1, MAST4, RARRES1, TCEA3, DSCAML1, PUM3, ZNF684, MAML3, TPST2, PPP6R3, ADAMTS9, CALD1, HSP90AB1, PDE7A, TNFAIP8, EEF1A1, GPC5, NBEA, RPH3AL, GDA, EFHD1, AASS, MAP3K21, BZW1, CADPS2, SPATS2, FBXO21, MITF, OSBPL8, RPL13, AHNAK, THBS1, FGF12, MAP4K5, MAF, HLF, TEX9, TXNIP, NCEH1, LYPLAL1, CGNL1, PITPNM1, KIF26B, IL1RAPL1, RPL8, EZR, CSTPP1, ACSM2B, ACOT11, CRACDL, ANAPC16, WDR44, ERO1A, PLCB4, TNFAIP2, NAV3, CDH6, SLC22A2, USP53, TMEM123, PHACTR1, ZBTB16, PPARA, SESN3, SORCS1, PRLR, ATP5F1A, NTNG1, KCNT2, NMNAT3, ENPEP, TMEM165, TGFBR1, GLG1, DGLUCY, KCNJ15, GAS6, ROBO1, SLC25A29, HSPA9, RAI1, BICC1, PDE5A, ALOX5, CFAP70, UBE2H, ARPC1B, PHF20, SLC12A1, SAMD12, MNS1, CFAP54, ATP6V0C, RCAN3, FAM135A, NUDT4, PRICKLE1, ANGPT1, PLCL1, FREM2, TRHDE, CREM, COL8A1, STRN3, YBX3, TSPAN1, MTCL1, SEPTIN6, KIF13B, PLEC, ACSF2, ADGRL2, SYTL2, GOLGA8B, MTHFR, EHMT1, ARPC2, SLC24A3, ANXA1, PTH1R, RHEX, CTNNA1, RHOBTB1, SLC19A2, EPM2A, SLC16A10, LGALS3, WNK4, SLC38A11, PPP1CB, PDZRN3, HUNK, TACSTD2, DAP, GABRB3, KLF5, SMARCC1, ACO1, PDE10A, USP9Y, ANGPTL4, LAMB3, DNER, ROR1, TANC2, TAGLN2, ZSWIM6, HSD11B2, PRKD1, ABCA4, HMGCS2, ZNF518A, NPAS3, CCN2, KCP, HPN, KATNAL1, SLC27A2, C2CD5, EIF2AK3, RERGL, SLCO3A1, SYTL3, SLC16A9, RAB11FIP1, COL5A2, JUNB, FXR1, PPFIBP1, ATP6V1A, DNAJC11, CRYBG1, LRRC1, PNISR, ADM, GATA3, FRMD3, NEDD9, PFKFB3, UST, EBNA1BP2, ZBTB7A, ZMYND11, PRUNE2, EEPD1, KCNK13, WDR35, VWA8, MTHFD1L, ZNF486, MTX2, HMCN1, MYO5A, MUC1, SLC41A2, SLC16A5, TCF7L1, SEMA6A, SPIRE1, BHMT2, BACE2, PPP1R14C, HPCAL1, CLASP1, CNGA1, NLGN1, PAH, VMP1, STC1, TNRC6A, PLEKHA7, CALB1, TGIF1, IGFBP7, DCDC2, ATP1A1, AGPAT5, PGK1, TPM4, SHB, HP1BP3, PCDH9, TNFRSF21, ST14, AQP7, COL4A3, DDR1, KRT19, TYMP, RFTN1, PCDH15, ITGB1, TES, ADGRA3, NAMPT, ASAP2, RCAN1, C1orf159, DDX17, MTARC2, CYFIP2, SLC37A1, CPAMD8, SLC44A4, FNDC3A, ARHGEF38, ATP8B4, CDC42BPA, TBC1D24, A4GALT, RNF150, CKMT2, SOCS3, ADGRF1, RIMKLB, EIF4G3, SLC22A23, ETS2, NHSL1, ARNT2, HIVEP2, TMEM178A, KLF3, SCD5, MICU1, LITAF, FGFR1, SLC7A7, SEMA4B, SLC25A12, CFLAR, PIP5K1B, ZFP36L1, GLIS1, ZNF780B, PPP3CA, LRRC8D, CCNL2, VEZT, EPAS1, GIT2, AGFG1, SPTLC3, FAM110B, SCPEP1, ANKRD10, ANXA4, APCDD1L, IFRD1, PKD2, KCNIP1, GLDC, TRPM6, IKZF2, RNF149, VCL, KLHL29, SHPRH, LRRC28, CNOT12, HSPH1, CHRM3, TSC22D1, ERC2, TC2N, MPZL2, VPS13C, COX6C, PCLO, CAPS2, SOD2, RDX, STPG2, RASA3, ITGA3, WTAP, OXNAD1, PTBP2, DHRS3, TFEB, MET, PALLD, TBL1XR1, DGKH, SLC22A3, IDI1, BACH2, LIPA, ARHGAP29, LDLRAD4, LUZP1, ABTB2, IQGAP2, ANK2, PAPSS2, FDFT1, PSMG2, AHCYL1, TRPM7, LIFR, SLC36A2, ELOVL7, SLC22A6, IGF1R, TGIF2, GPAT3, SRGAP1, PPP1R13B, ARHGAP35, GPRC5A, MAP2, COQ9, ZNF697, CTDSPL, PRKCA, SCN7A, TJP2, AKAP12, HOOK3, CASP4, IRS2, ADGRG6, AK4, GIPC1, MFSD2A, KIFC3, ALDH6A1, RAP1GAP2, URGCP, EHF, BIRC3, ARG2, ADAMTS3, RAPGEF5, SPECC1L, VAV3, SGSM1, ALDOB, MBOAT1, BANK1, ADAMTSL3, DPF3, PISD, DISP1, MBNL2, COL4A4, KAZN, SLC25A48, ADCY9, FBXO17, MTSS1, BTG2, RCOR1, ANKRD12, TJP3, SHISA9, LIMCH1, PPDPF, HDAC7, SMARCA1, FOSL2, PHC2, SLC2A11, SLC16A7, DNAH7, CPVL, DCDC1, SLC5A12, FCHO2, FDX1, PDE4B, ZNF804B, MROH7, ANO10, UNC5CL, GPHN, GPM6B, LHFPL6, LRRK2, PTH2R, PICALM, SORBS1, EDIL3, SOX4, TRIM24, ASS1, NRXN3, PDE3B, PXK, SH3PXD2A, RUFY3, TMEM164, NFIA, IDH2, OGDHL, CCNB1IP1, VDAC1, NUAK2, SPTBN1, SLC3A1, ATP1B1, BCL2L1, FGD3, KCNK1, CTNNAL1, LCORL, PTPRJ, PGGHG, CABLES1, GLS, SOS2, LEPR, EPB41L4A, SH2D3A, ATXN10, FBXL2, RNF10, ACAD11, SH3RF1, RPS17, GPRC5B, TSPAN14, STK24, SLC2A13, LGR4, PDLIM5, CHD1, IFNAR2, IL1RAPL2, FXYD4, SLC7A2, CD44, SERINC5, ACMSD, MAPK14, SNAP25, PROSER2, RUNX1, IQGAP1, PEBP1, FHL2, EPS8, RALGAPA2, USP31, ADAM17, TMEM87B, KATNAL2, DNAJC10, ACTR3, PDE8B, CD47, PRKCQ, ZNF704, CACNB4, SLIT3, COL25A1, ABCD3, HECW1, SH3BP4, CAMTA1, TMEM116, SNAPC1, PRKN, EYA4, PAX2, NLK, MFN1, MYRFL, DOCK9, CDH1, SEPTIN11, VCAN, LIPC, AGBL4, ABCB7, TSPAN9, EPB41L4B, RBMS3, CRIM1, RPL15, MXRA5, RGS6, CBLB, LRMDA, SLC23A2, ZFHX3, PKHD1, NAPA, SAMD4A, ZNF385D, DDX21, GSTP1, FOXP2, SLC12A2, WFDC2, RELB, NRK, FAM133B, MAP3K7, STXBP5, HIF1A, SNTB2, PPCDC, S100A11, NELL1, PFKFB1, IL18, CD74, ATP8A1, CLCN5, GABRA2, SLC12A7, CNTN3, FBXO9, EYA2, GAB2, DLG1, TLN2, CDHR3, MAL2, FAM13A, TRIM56, FGF13, GNAI1, NQO2, CTTNBP2, ST6GAL1, NCOA7, FOS, SLC22A5, PNP, PLCB1, DAPK2, TMPRSS2, LIMA1, PRELID2, STS, HIBCH, ENO1, EHBP1L1, ZDHHC13, SLC35F3, KIAA1958, ETS1, RALY, NEK7, PREPL, SUCLG2, SLC6A13, LYN, TNFRSF11B, LRRK1, NEGR1, ANKRD36B, KLHL5, FGD4, FMN1, GFPT1, THRB, MYH14, PDZD2, AQP3, SPATA6L, STARD13, SLC8A1, ATP6V0E1, NPDC1, SF3B1, SREBF2, GFPT2, INTS10, MAMLD1, CAST, AP1S3, COP1, ELL2, ACADL, PDE1A, GADD45B, KLF9, UBR1, LAMA5, SIPA1L3, ZBTB46, RAB27A, SLC17A3, KIAA1217, ANXA3, CRIP2, GSTK1, TMOD3, EXPH5, TET1, ZNF433, HS6ST2, PRPS2, SYT16, USP24, GALNT18, SKIL, TRPM3, PDGFC, ADAM10, CAAP1, PDXK, WARS1, MT-ND5, TOP1, SSH2, KAT6B, FAM20A, TRPV4, SLC45A4, CYP51A1, HDAC4, SCML1, MAN2A1, ABI3BP, SHISA5, SLC9A4, PDXDC1, SLC7A8, NNT, KITLG, CTSD, IL4R, SCMH1, CHPT1, DRAM1, ARHGAP24, PTPN4, LRRC4C, THSD4, NDRG1, SLC47A1, CLMN, C1RL, PPL, FAAH2, RBMX, SPSB1, RASAL2, MAN1A1, SFXN4, CLEC16A, CRYBG3, SHROOM3, SLC4A4, PDGFD, EML6, CD2AP, RGS12, SLC49A4, RRAGD, RECQL5, TRPS1, AFAP1, FMNL2, ARID1B, PPME1, CACHD1, IL10RB, PTBP3, ETHE1, PDK4, SEMA3C, CDYL, AXIN1, DEFB1, NRG3, SLC25A33, CHCHD3, TMBIM6, PFKP, SLC35A3, TSPAN18, CWH43, TSC22D2, PPARGC1A, PKP4, ARL4C, RRAD, WDFY2, VEGFC, ACVR1B, GBE1, DISC1, TFDP2, ZHX2, NT5DC1, ACSS1, RASSF6, SDHB, BNC2, RNF144B, GOLGA8A, RNF19A, CMTM4, HMGCS1, FASTKD1, SVIL, ARMC9, TMEM120B, SLC13A3, UBE3C, TENT4B, NPEPPS, ENTREP2, SLC44A1, LINGO2, FAM107B, TRPV5, TPK1, MAPK4, FBXL7, DAPK1, SRSF5, PHACTR4, PTGES3, SLC20A2, TRA2B, CCSER1, NALF1, SLC13A1
